Gene lists read by software from the paper's tables and supplementary files (Rummagene). Names were converted to human gene symbols, whatever the organism studied; row order is not kept.

Genes (628): RNF138 PLP2 SUSD3 SSRP1 SLC31A2 SPAG7 ZBP1 SULF2 RPN2 SLC19A2 SPG7 SYK SERINC3 RWDD1 RTCB SBK1 RHOU TRIB3 RAB3GAP2 RNF144A TFDP1 SLC16A1 PRDX1 TOP3A TENM1 TRPS1 SUCLG1 RLN1 RASD1 RACGAP1 RBM7 SLC5A6 POMP RSL24D1 SMPD1 USF2 SYTL2 RAD54B STX10 RREB1 ZFPL1 RNF11 RAD51B UCHL3 TPH1 SLC20A1 SEMA3A SBDS TSN SCAF11 RPL6 USF1 WDR27 RTP4 SH3GLB1 TACC3 SPRYD3 SAMHD1 ST7L TMEM115 RNF168 RNF41 SLAIN2 PPIB TIMP2 UTY RGS19 SPATA1 SLC7A6 TWSG1 ZSWIM5 SAP30BP SMCO4 SDCBP2 STK39 TJAP1 TP53INP1 VDAC2 RRM1 SYNRG SLC35E2B SLC25A23 SAMD9 SNRPD3 ST3GAL2 RHBDF2 S100PBP RRP12 PDIA5 TUBA1C SENP6 STAT3 SLC22A5 SIDT2 STAT5A RAD51 RELL1 RCC1L UBE2T PTPRK TMEM186 PPP1R14B TRABD2A RNF144B RBX1 RNASEL RPP30 RBBP9 TBC1D32 SMARCD1 POLR2L SHISA5 SLC38A10 RGS5 PTPN7 YTHDF2 TNIP2 UBL3 SKI RRM2 SRGAP2 SRI SESTD1 PRR14L ZNF596 RFXANK RASGRP3 RGS1 RAB26 SYT11 RFC4 SCLT1 TBC1D1 STOM PTBP1 TEX264 SLC30A4 SVIL POLR3K RAB11A RPS27 RPS19BP1 VCPIP1 TLR5 RABGGTB XAF1 PTS UNG RPF2 SOAT2 POLD3 RNGTT SIK3 TUBB4B RNF157 SRSF7 RNF14 TBPL1 RNASEH2A SKA1 SAR1B TP53INP2 SIPA1 SPIRE2 PUS10 PRDX3 SLMAP RIPK1 SH2D2A PSRC1 SPOCK2 SREBF2 SMC4 SUSD4 TNPO2 RAB19 SLC25A15 SETBP1 SMG6 SLC7A3 RGS12 RNF185 SUPT4H1 PPP2R5C QKI TSEN15 SLC2A3 SWAP70 STAT4 ZNF550 STX4 SMIM14 PGAM1 SREBF1 TEFM SIRPA UBE2J2 SC5D SYNGR2 UIMC1 RFC1 SEC61A2 PUM3 ZNF600 RFTN1 TAP1 SGCB PCLAF SOCS1 YBX3 SATB1 SLC35C1 TP53BP1 RAB6A SEPHS2 TACC1 ZNF831 TRMT112 PTBP3 THOC5 STXBP1 S1PR1 ZNHIT3 UBE2L6 PTRHD1 ZNF394 RBM19 SDHC SPAG1 SGK1 RSRP1 RCOR3 TGFBI STIM2 TP53RK TTC21A SLC19A1 THOC2 SNAPC4 UBASH3A ZFP36L2 PRICKLE3 PSMD13 RASSF2 SIRT1 SNX13 SEH1L SCARB2 RPS6KA5 RSAD2 SOCS3 SAMD9L RSU1 SHPRH SLCO3A1 SEMA4D XRCC5 ST3GAL5 SCML4 UBB TOR1B RPL4 SMAP1 SUSD6 SGPP1 SH3BP2 RSBN1 SNAPC1 SDCBP TANK VPS35L RANBP1 YWHAH S100A6 RFWD3 SUN2 SERPINE1 TAX1BP1 RNF125 TAF5L RAC2 TXNDC15 SCYL3 PSMA5 PTGS2 STK16 SURF1 RAB24 SIPA1L1 SIGMAR1 PLSCR1 SLC38A6 RMND5A SERTAD2 USP31 TMEM154 SRM SMAD4 SULT1A1 SLC18B1 SKIL PSMD7 SLFN12 TMPRSS13 SCAF1 SAPCD2 TMEM127 SPATA6 VAV1 RPL41 SIGIRR SEC31A SLC1A4 XPO6 RALGAPA1 TSEN34 TNFRSF9 RAD23A SPPL2B RAP2C TMEM88 SH2B3 RAB4B RAD21 ZNF34 SLC17A9 TIGIT SLC25A45 SERINC5 ST3GAL6 RPP25L RNF31 SEC11C SEC31B SMC5 TNFRSF12A SS18L2 STX16 RABIF RNASE6 TCEA3 SLC15A3 TBC1D9B RBM41 SIT1 ZC3H12D ZFP14 TXNRD1 SKAP1 SLC37A1 UBE3D TLR7 SLC7A5 SMAD7 SFXN1 SORD SMYD3 TUB ZFP2 SLC16A6 SLC3A2 UPF3B SPRYD4 ZFYVE19 ZNF200 SUOX RPP40 VAMP5 RASA3 UTP3 SLC2A9 SH3PXD2A TTC28 SLC29A3 SLC2A8 SPTBN1 UPP1 SLC4A4 TUSC2 TRAF1 STYK1 ZBTB4 TFCP2 PTPN22 SLC25A10 WNT1 SPEG RCAN1 TUBB2A ZNF823 SLC35D1 SPTSSA SCG5 S100A10 SLC39A4 RTN3 SLC67A1 SPI1 PSMA4 RUNX2 RPS19 TBL3 TMEM97 SNAP23 TMEM86B SERTAD1 TPM2 SNRNP27 RERE SNAP29 SRXN1 TAX1BP3 RPL36A RFC5 SPPL3 TNFRSF18 SERPINI1 RXRA SESN3 STMN1 RPS17 TREM1 TJP2 SF3B3 SAMD8 STK38L TMX4 RAD50 RUFY1 SMC6 TBL1X SIGLEC7 TAMM41 RAB22A TMEM14A PPRC1 RBL1 RHOB SMOX SRD5A3 RAD51AP1 TNF SMIM29 SLC2A4RG SNX1 SNRK SLC25A17 SYNJ2BP UNC119B SLF2 RPS11 RNF141 RBKS TFAP4 ST6GAL1 RPA1 SBNO2 SNAP47 TCTA RABEPK SNX2 SMC2 SLC35B1 TSNAX TCHP SLC35G1 UBIAD1 SLC35F6 RSRC2 ZYX PRR13 ZMAT1 RRS1 SCARB1 SELL SPRED2 SERPINE2 SRBD1 TNFRSF4 SRP72 RALY SLC38A9 RCE1 TIPIN SHOC2 TRAFD1 SSR1 SNX9 P3H4 TLE4 ZNF419 SH2D1A SLA SEC24B SSU72 PHTF2 TGFBR3 RGS10 SLC25A26 ZNF839 PRIM2 ST3GAL1 SLC9A5 TDRKH POLR3D TBK1 SMAD5 RAD51D RCBTB2 SUN1 RILPL2 TKT TCEAL9 STXBP3 RGS16 TAT RRP1 SMARCD3 SF3B1 STAP1 QPRT SLC1A5 PGD STAU2 S100A8 SH2D1B PSMD6 PRDX4 SLC44A1 RPL28 TAF2 ZNF786 URM1 TRAPPC5 SPSB1 RPS2 REST ZFYVE9 SNAPIN SPATC1L RPUSD3 TULP2 ROCK1 SELENOS TMEM150A RCOR1 TSR3 RNF103 TCN2 ZCWPW1 SDF2 SELENOM SLC39A1 PSMD12 SLC25A13 STK17A SLC41A2 RIPOR2 TCF12 SQLE RSF1 TNFSF13B SIAE RFLNB SAR1A RP2 SH2B1 RNF135 SDHB TBX21 SPSB3 PSMB9 SAFB2 PRDM1 RAPGEF1 TRIB2 TNNC1 SLAIN1 SNX25 SUV39H1 SKAP2 SORT1 TMCC2 S100A9 SNX5 ST6GALNAC3 SARAF SDAD1 REV3L RPL27 SF3A1 SENP5 RGS3 RBMX RPS6KA2 STRAP RRAGD TIPARP TMEM131L RPSA TMEM205 SCRIB RUVBL1 SOCS2 TET2 PSMD14 RAD51C PSMD1 TNFSF4 WDR97 PLK4 RBM28 RPUSD4 ZNF532 SQOR TIMP1 RBM43 TM2D1 SLC14A1 SESN1 SLC16A5 SPEN SNN SELENOO SLFN11 USP39 SMIM7 SNTB2
Column: BLOODA_ADV-2025-015894-mmc3.xlsx-Gene_Sets-Unnamed_136

Genes (609): RPGR PREP RNPEP SMARCA4 SUSD6 RHOA PDCD1 SLC11A1 SPINK2 SMURF2 THRAP3 POLD3 PRELID1 RTN1 SIK3 PFDN2 SLC6A16 TCF7 SLC35B2 SCD PRDX1 SMS TAF5L RWDD4 RIDA TRIOBP TBC1D2B RRAGC SLC11A2 SOAT1 RIOX1 WNT10A TCIRG1 TCP1 SLC35E2B RCAN1 SH2D1A SPSB3 SEH1L SRSF10 RAD17 SFMBT2 REST SPTSSA SLC30A5 TMEM9 SLC16A5 SLC44A1 SLC39A10 PRIM1 RAD51AP1 SERBP1 SARAF RAC1 UBR5 RIPK2 ZNF341 ZDHHC23 TSC22D1 SNIP1 SLC16A1 USP3 SIRT3 SPIDR SMG9 RAN SETD6 RHBDF2 UBA5 TMEM223 PSAT1 SRSF7 TBC1D14 SERPINE1 RCC2 WTAP STRIP1 SECISBP2L SIT1 TBC1D5 RNF139 SIGMAR1 SNX10 TNFSF9 RAB20 TGFBR2 SRP54 TNFSF14 TSPAN13 PXMP4 TMEM167A RAD51D SUV39H2 RNF34 SLC25A53 SPIN4 TGFBRAP1 SAFB2 ZSCAN2 TRIQK SMC4 SLC41A1 TFDP2 SBF2 ZC3H8 POMP SNX24 PRDX5 SLC25A23 SSRP1 SLC9A1 ZBTB20 SAPCD2 PWP1 RWDD3 REL SH3YL1 RPS19 RNASEL RPS8 RNASEH2B SHISAL2A SERPINF1 TNPO3 TRIM25 SNX9 STAT4 RABAC1 SNX5 TIMM50 ZNF106 POLR3K SMAD4 STOML2 ST7L ZRSR2 WIPF2 SNN SRRT TOPORS TPD52 TUB SIAH1 SLBP RAD51C SUGP2 SCAF11 RPP25 SLC25A16 STXBP2 TAPBP RUVBL1 RPL5 TBC1D23 SSR3 VASH1 STARD3NL SAC3D1 SGSM2 TNFRSF4 SELENOW RNF41 RNF4 SGMS2 STAP1 ZNF117 SLC25A13 STYXL1 SAMD9 TLR7 ST3GAL1 SLC38A1 RHD SNRPD1 TEX10 SRSF1 SRI RNASEH2C RNF123 TPRKB RAD23B RAP2C SLFN12 TBC1D9 TFCP2 SLC9A8 SEC63 SUGCT ZBED3 RBM14 SPRY1 SLC5A10 VPS37A TRIM28 RHOQ SRRM2 TET1 VPS72 TCF25 RPA2 RECQL4 S100A11 SLC19A2 SORL1 PTGER2 UCP3 SMIM30 RBM28 RGCC SELENON UGP2 STAR SLC22A5 RNF141 RPF1 RNF8 PSMB9 VCAM1 TRAPPC8 RHEBL1 STRAP UBASH3B UPP1 PTBP1 SCFD2 RB1 SSU72 SNRNP27 TJP2 TZMP1 SEC11A PRC1 PUS3 ZNF687 USP54 WDHD1 TNFRSF13C SNAPIN SERINC3 SLC1A4 SMPD1 STK38 SIM2 TAF3 TNFAIP6 TAPT1 SSBP3 RNASEH2A TUBB2A PRRC1 RPL36 SLC17A9 SLCO3A1 PRIM2 TP53I11 SBF1 TNFSF10 SPAG4 SELPLG TAF1B ZNF852 XPNPEP3 RAI1 TBL1XR1 SELENOH SPSB1 RBM44 THYN1 SETDB1 RBMS1 TRAF3IP2 SLC22A17 SLC35D1 SPPL3 SOX4 RASL11B TTC32 TMEM123 SSR2 SMIM7 ZFYVE9 WDTC1 RNF31 SEMA4F ZNF318 SON ZMPSTE24 PHGDH TMEM187 RPA3 SERTAD1 RSRP1 STXBP1 RWDD2B SELENOM SNX6 RNF5 SAR1A RBX1 SCP2 PTGIR RCN2 TAP1 SETD4 RRM1 SKIL SCYL3 SPNS1 TMEM115 SLC41A2 RGS10 RUBCN SLC3A2 RPP40 RTP4 STAMBP SIVA1 THEMIS STK16 RAPGEF2 SH2B3 SCMH1 SUCO TBX21 SLC16A6 SLA2 RAB7A TOP2A PUS1 TAGLN TRIB1 STX16 SPHK2 QSOX2 TMED8 SFI1 TRADD RBMXL1 SSH3 SRGN SPG21 PRKAB2 PRDX4 SLC43A3 TRIM3 REXO2 SMIM14 SLC35H1 SV2A TUBB6 ST6GALNAC2 SHQ1 STX3 SLC31A1 SNX1 SLC30A1 TREML2 SMAGP SOCS1 SOCS3 S100A9 TRPS1 RYR1 SEC61G TIPARP TPST1 RANBP3 SDCBP TAOK1 SMIM20 PTDSS2 THAP2 UBTF TVP23B SELENOP UBE2C SLC2A4RG UBXN6 TCF20 SRD5A3 ST3GAL2 S100A4 TCFL5 XYLT1 SDF4 UBA7 ZNF530 SLF1 SLC35F2 SCRN3 SLC31A2 SLC12A4 SNRPF RPS18 SIAE TFCP2L1 S1PR2 SMU1 RMND5B SP3 SMARCC2 TGFBR3 RGS19 RAB11FIP1 ZNF224 RNF19B VILL SENP2 SIRT1 RNF126 SH3BGRL2 WDR41 PIGF SAR1B RFESD SORT1 TAF1A ROM1 SFT2D1 PLSCR1 VIPAS39 RPL37 RGL2 ZC3H3 TNF RECK ZDHHC2 TOMM70 SESTD1 SDHC STAT5A USP16 SURF6 ZSCAN26 RACGAP1 SPATA13 TBP STIM2 RAB19 RBM12 TXNL4A TMEM176B SUCLG2 SLC35F5 SASH3 TXNRD1 TAF4B TIMM22 SURF4 SPACA9 SLC48A1 UNC5CL SAT1 SCOC STAG1 SLC7A5 USP18 TGFB1 TAF5 SREK1IP1 ZNF329 TMX1 STK17B SLC4A8 VPS9D1 SQOR TK1 SYDE2 PMPCB SLC4A1AP PCLAF TMEM39A SLC25A25 UBE2G2 RPN1 ZNF266 PLD4 RUFY3 PTEN SNRPA SPHK1 RNF38 SH3BP2 RSRC1 UTP4 SETBP1 SYNJ2 RNF14 SASH1 SNAPC3 TGIF1 SATB1 SVIP TMSB4Y RINT1 RAB21 TPR RANBP1 RASGRP2 SERF2 TACC3 VPS4B SGSM3 QSER1 RPS21 ZBTB10 SLC25A39 RRP7A UBAP1 TBC1D9B UBB SOAT2 SYNE1 TPGS2 SYNGR2 RDM1 SIDT1 PSMD14 SDF2 RFC1 SESN2 RNF149 PSAP RNF167 SLAMF1 SH3BP5L ST6GALNAC1 STMN3 SLC2A1 TMEM63B RNH1 RUVBL2 TRMT13 TUBA1A SUOX SGTA TIAL1 SYTL1 SUN1 SMIM5 RAD54B TEF SMCR8 ZNF862 SNAPC2 SRSF6 TMBIM1 SUN2 TNFSF8 RHOF PSMA6 URI1 SFXN3 RPL7 TBK1 STK10 SLFN13 RHOG RPIA SP110 RTN3 SLC6A6 SEC31B RRBP1 SLC25A24 TMEM143 RTF2 SKAP1 STS TNFAIP2 SNPH SDHAF2 SMPD4 SGPL1 TMEM163 SIRT7 TMEM181 STMN1 TAF10 RNF213 RTRAF UTP6 TGFB3 RGS12 TMEM45B SLC9A9 SOCS2 SEC13 TSPAN31 ZNF420 SPI1 SMAD1 TANGO6 TWF2 SYNM SELL TSN SBK1 SEPHS1 YIPF2 SF3B5 SYCE2 RPS3 TDP2 RAD51 TTC38 UBTD1 RAD50 SLC35A5
Column: BLOODA_ADV-2025-015894-mmc3.xlsx-Gene_Sets-Unnamed_137

Genes (617): SETD1B RUFY1 TSC22D3 TNFRSF10B UQCC1 TIMMDC1 TPD52L2 SLAMF7 SMARCD1 SLC1A5 RGS14 USP42 STX17 PLPBP SNX24 RRP1 SDC4 XBP1 SLC14A1 UBE2K RSAD2 STRN4 STRN3 TBK1 RNF19B SMS SQSTM1 TCAF1 UBE2H SCARB2 PKM RAD51C SERINC1 SKIL SNAP29 WASHC5 VAMP5 ZFP28 SLF2 SLC35G1 TMEM43 TUBB4B TSEN34 RWDD1 TEX10 ZNF652 RAD54L USP53 TIPE1 SEC23IP RIOK1 RNF141 PTMS TBXA2R UCK1 WDR6 SLC7A1 RHEBL1 UNC119B TACC1 RBM41 RWDD4 TSSK6 POLE2 RNF139 REXO5 SLCO3A1 TINF2 TADA2A SGMS1 SNX27 RHOU SLC39A4 STAT5A STAT5B STXBP3 TEX2 SLC25A39 SS18 SUMF2 SLC25A3 SLC25A38 TRAPPC3 SOWAHC SGSH SCFD1 SLC26A6 SMOX RPS18 TOP3B RPL15 SRGN TNFAIP2 SPCS3 WDR43 SPHK1 SFR1 SEC22B PRKACA ZNF331 S1PR1 RSRP1 SLC23A2 SPRTN SIRT4 SLC2A4RG TNPO1 URI1 SAC3D1 SMCO4 ST3GAL1 SPINT2 TMEM185B VPS37C SNRNP48 RGMB TAP1 RFX2 SLC35B3 SMARCA2 SERTAD2 XRCC4 TAF12 SHTN1 TMEM223 RSL24D1 RPP25L SLC37A3 SAG RANBP1 SH3PXD2A PTGER2 RBM44 TATDN2 TBC1D16 ZNF511 SPATA13 SMPD1 PWP1 ST6GALNAC3 SHOC2 SPATA6 RNF149 RPS19BP1 TENM1 TIMM29 REEP5 UNKL ZNF398 PSMB2 TGIF2 SSR1 SLAMF1 SLTM THAP7 SLC22A15 THRAP3 PWP2 UNC119 RFC5 RPL6 RORA RMDN2 SLFN5 SLC26A2 SERINC5 RCN2 SYCE2 TDRKH TNRC6C TET2 SLFN12L SLC2A6 SH3GLB1 RNASE6 SWAP70 SELL SF3B3 RASL11B SRRM1 SMIM3 SMC4 RPIA TXNIP ZNF354C TAF13 SLC39A14 TLR7 SP110 SVIL TGS1 SOX12 SPAG9 RAD50 TMEM120B SLC25A19 SEC24A TTC9C SLC30A4 RALGDS SLC8B1 WNT10B SLC3A2 RUVBL1 SSH3 UFD1 RAB35 ZGLP1 TNFSF14 S100A11 TCN2 SSX2IP ST3GAL6 SOCS1 S100A10 TMEM63A STN1 SRF SLC12A7 SRA1 TAX1BP3 SERINC3 SNX10 RPS6KA2 VASN SF3A1 POLR1B TSPAN6 TM2D2 SIRT1 SAP18 SSH2 VIPR1 TNFRSF8 SERPINF1 SEC24D XRN1 TNFAIP3 ZNF747 UBTD1 SELENOH RIOX2 RNF138 SNX12 SYTL1 SNRPB2 SUCLA2 SSR3 SCARB1 REPS1 SCFD2 SLC44A2 RCC1 TRIM36 SMCR8 SOCS3 ZDHHC5 SMARCE1 ZNF557 SBNO2 PDCD1 RBL1 TPX2 UBXN4 SNRPA SIPA1L3 SMAD3 RHOQ ULK2 ZBED6 TLE2 RELB ZNF175 RYR1 SELPLG SRCAP SFXN3 STK10 TIPE2 SUPT4H1 STK24 SORT1 SLA2 SERBP1 PSMB3 RHOF RNF43 TCTA TADA2B SEC61G TANC2 SUV39H1 ZSCAN26 SND1 RAP1A SMPDL3A RAP1GDS1 TECPR2 TOMM70 ROCK1 RUVBL2 RAB23 PLIN2 SLC25A10 RBM39 SMAP2 TLR2 SHQ1 UBA7 RPN1 SATB1 RYBP YES1 SLC35F6 RPL14 RNF146 USPL1 SCAI SLC25A16 TIMM10 SAPCD2 TIMM17B USP22 SEC11A TIAM2 POMP SULT1B1 SENP1 SRSF5 RPP38 ST3GAL5 RIPK2 STAT2 RAF1 STAG1 RPS4X SLC35B4 RCCD1 TCOF1 RPLP2 SLC43A2 SLC35F2 UBE2W SDHA SETDB2 PSMD13 SCLT1 TNFAIP8 SLC9A1 SH2D2A TFRC RLF WDR4 SUSD4 RNF213 UBAC2 SNX6 S100A13 RABIF WDSUB1 TCF7L2 SDHAF1 PRRG4 SETD6 RNLS PRF1 RABEPK TMEM216 SAMD4A SMCHD1 PTGES2 STT3B SRFBP1 SCG5 RHOC STARD5 SNRNP25 SIT1 TRAF4 TNKS2 ROPN1L TOR3A TIAM1 TIMP2 RANBP9 SCO2 RNF38 UBE4B PSMD12 SH2B3 USP18 TWF1 RPS6KA1 RECQL5 PRIM2 TBC1D4 SNRPA1 SIK3 RP2 TAGLN2 SLC22A4 RPN2 SNAPC1 SLFN13 STK16 SLC27A1 ZNF16 SKP1 PRPF6 SELENOK STMN1 RNF167 ZMYM1 RPS16 SLC16A5 SQOR SNX30 SOD2 RPL9 RAB21 PPA1 RNF135 STK17A SIPA1L2 SELENOM SNN RPS3 ZNF512 TMEM183A ZNF439 SRRM2 SLC46A3 TRIB2 TAF5 RNPS1 SYTL2 TOB1 RPSA SIN3B SETDB1 SUSD6 SYK SCOC SELENOS WDR1 RRS1 SMC5 SLC20A1 TRANK1 PSMA2 SAP30 ST8SIA1 VCAM1 RBM7 TMEM191C TIFA SLAMF6 SURF4 ZBTB43 RPS2 TNIP1 STX4 SENP6 TRMT61B PTDSS2 TRMT44 PMS2 PPCDC SYT5 RDX RASSF1 SFT2D2 SLC35C1 TOX RASSF5 RAD51AP1 TIPARP SNUPN TNFRSF9 TBL1XR1 SYT11 SEMA4B RGS10 RNF4 PRDX1 SNX15 SOS2 ST14 TEX30 RAB33A SMAD2 TEX261 TFDP2 PTGR2 RPL17 ZBTB20 TNF TTBK2 REX1BD RBMX2 SNAPC2 SPTBN1 SMYD2 SMARCC1 TPRKB TSC22D1 SMAD4 SEMA4C SOAT2 TCF7 RASA1 SOCS5 TLE4 SASH3 TMEM65 SLC40A1 SUGT1 TMEM11 XRCC5 RAN STAT1 SLIRP QDPR SEPHS2 STAT4 TAPT1 SFT2D1 STOM SASH1 SNX13 SLC15A3 PTGFRN SLC17A9 TTLL11 RMI1 TRIP13 STK26 SKA2 SLC9A9 VAT1 ZBTB42 SERHL2 SLC9B2 RPA1 SIGMAR1 TMEM243 TRPV1 RNF5 SLC25A6 SLC25A1 STIMATE PRDX6 RTN3 SIAH1 SLC39A3 PSMD8 RNPC3 RNF144B TMEM39B PRELID1 VLDLR TAPBP RCAN3 ZSCAN29 THAP2 RETREG2 TXNRD1 TPM1 SPECC1 SGTA SNRK TPP2 TGFBRAP1 SSBP4 TRIM21 TAF8 PTTG1 PERP SKP2 RRM2 SCCPDH PRMT7 SPAG4 SLC16A7 PLPP1 SGO1 SRPK1 STRN RPS6 TBC1D8 XPO4 SBNO1 ZNF14 SCAF11 TCEA3 PYCR1 SMAGP RNASEH2A SELENOP SRSF2 RBMXL1 ZCWPW2 WAS SUSD3 SLC9A5 STK11IP RNF14 UBN1 RTN4 SORBS3 TRIB1 SLC11A2 TRAPPC1 SPI1 SCD SMURF2 TXLNB
Column: BLOODA_ADV-2025-015894-mmc3.xlsx-Gene_Sets-Unnamed_138

Genes (621): STMN3 TPP1 SEL1L3 SLC25A32 SAP30 TGFA TUBB2A STK40 ZSCAN9 RP2 TBC1D9 SGCB TM9SF2 RFC5 QDPR TBXA2R TDRKH SIDT1 VCAN SYNGR1 SUV39H1 SPG21 PYCR1 TATDN3 SREBF2 PTPN1 TMEM223 SRM RNASEH2B TSR1 SMCR8 SMARCD2 S100A6 SFT2D2 SPOP SIT1 STX12 SNRPD3 RPP40 SELENOT TARS2 ZNF655 SLC25A23 PRKACA SH2B3 SFPQ SMC5 RSRC2 UQCR10 RMC1 RAD51C TMEM143 RASSF4 ST3GAL4 SLC11A2 UBE2L3 SELENOH TMED8 SIK1 ST3GAL6 SPI1 TACC3 TRIM27 RNPS1 SASS6 UBA5 TAF4B PRUNE1 STX6 RLIM ZNF510 SERPINE2 TNFRSF1B SNX3 RNF213 SNTB1 RSPRY1 SERPINI1 RAN SKI TNFRSF4 RSAD2 ROM1 PREP RPS8 UGCG REXO1 SIPA1L1 ST7 SND1 QPRT RENBP RRAS VOPP1 SIDT2 SSH2 SLC35C1 SOAT2 SASH1 TEC TXLNB TRIM2 SEC13 SOWAHC STON1 RPP14 RCC1L SDR39U1 TBC1D23 SMAD4 RPS6KB1 SNRK SRSF9 RAB27A VPS13C RNF41 TRIM65 TPRA1 WDR3 SULT1A2 ZNF81 RPS7 UPF2 RNF215 PRR13 SRGAP2 TIAM1 RPS21 ZNF394 SERPINA1 SRP9 REPS1 RRP7A UBL3 TPT1 SUN1 RPS3A TBX21 SNAP23 TAP2 SYTL3 POMP SSB TCFL5 WDR76 SOCS1 SREBF1 RAVER1 PSME2 SLC22A23 RPS27L SGSM2 SUSD3 WHR1 SMAD2 SLFN5 SYNM PSMB2 UNC50 SEMA4F REEP5 SUMF2 TMEM263 SEC11C RASGRP1 TBC1D31 TNIP2 TLR2 SEC61A1 U2SURP UXT RUVBL2 VPS35 RECQL4 TBC1D20 POLE2 SEC23IP SIGLEC7 RNF167 RIOX2 STK16 PTGR2 STAG2 TSC22D1 SLC26A11 TNFAIP8 TARDBP SELENOW SCAMP1 ZMAT3 SLC20A1 TRAT1 TAF1C SLFN13 SEMA4A SORT1 SMYD5 SMARCB1 TOPORS S100A4 SERINC3 RNF5 SLC37A4 STARD4 SLC3A2 PSPH ST8SIA6 SUCLG2 PPA1 SH3D19 SNX9 RPL7L1 PSMB8 RHOG STK24 SARS2 RHOQ TCP1 ZSCAN29 SWAP70 ZNF516 RRM2 SNX12 TFAM SMARCE1 SLCO4A1 SLC44A2 RAB8B RPS6KC1 TMEM179B SLC9A8 SH2D2A SLC7A5 TCF4 SUSD4 PTPN12 UCK2 TGM4 RBBP7 TRMT6 UBE2L6 SLAIN1 RSU1 PERP PSMG1 TCOF1 ZMYND19 SLC39A14 TMEM128 TCF3 SMAD5 SCOC YIPF1 SNX6 TMCC3 RILPL2 PUS3 SLC27A1 VSIR SSU72 SLC31A1 TRIB3 TBC1D1 SCPEP1 RALA SLC25A39 SEM1 RACGAP1 RBBP8 RCL1 ZYG11B PLRG1 RPF1 SOCS2 SNAP47 SNX10 RFLNB SFMBT1 TLR3 RPS12 STAT4 ST7L TTYH2 TEPSIN RCN1 S100A11 RTN4R VAV2 TENM1 S1PR4 TAF9 SMNDC1 RABGAP1L TYK2 SATB1 SREK1 RXRA SUPT4H1 VAC14 TTC5 ZNF106 VNN1 TIMP2 XCL1 SLC25A6 WASF1 SURF6 STX1A SERPINB8 TMEM131 SETDB1 SCARB1 UBA7 SYNRG SLC16A10 TJAP1 RBPJ TAPT1 SLC25A51 SLC7A6 SGK1 RAD50 RNF8 SLC7A7 RDH11 SEMA4B RPGR TCF7L2 SEPHS2 SERPINB1 SLC23A2 SLC30A6 TNK2 THOC6 TANC1 WDR41 STRN3 ZNF48 TSPYL5 RRS1 SH3GL1 WBP11 TPST1 SPG7 ZMIZ1 RNF2 TSPAN13 UBR2 TNIP3 SIMC1 TAF12 RASSF5 PLK4 RGS3 ROPN1L STX2 SMC3 SENP6 PPIA VPS54 SETD1B SLC25A4 SLC38A1 SOX4 SEC14L1 TMEM9 TFRC SNX30 RDX RCC1 STX11 ZMYM1 TET3 TNFSF4 TGFBR1 TNFSF14 RRBP1 ZNF493 RIPK1 TAOK3 RNF19B TSC22D3 SERAC1 VCL ZBTB10 STRN4 SMARCA5 ZFAND1 SORBS1 UNK PRPF31 TJP2 SPOCK2 ZFP14 TIMM23 TMEM268 RNF168 SMAD1 USP6NL SERPINB9 SPATS2L STX4 RAD54L TRAFD1 RPRD2 TP53I13 TNFSF9 TMEM131L VTI1B SLC25A29 WRN TAP1 TMED9 SLC25A15 S1PR1 SMARCC2 RAB14 SCML4 SPON2 USP34 SF1 RRP9 SYTL1 ST8SIA1 SAE1 ZNF202 RPS4X RTP4 SESN3 SLC39A6 ZCCHC9 PRIM2 RRP8 RIOK2 TNPO3 SLC4A7 PSMC2 STARD7 S100PBP SLFN12L PSMD8 TBXAS1 SCFD2 SLC39A1 VKORC1 SUPV3L1 STRAP ZIK1 POLR3K PSMD14 STMN1 SERTAD3 PRRC1 RORA TGDS RSRC1 RNF214 TAGLN2 ZNF442 STK10 SNX27 TNF SNF8 THBD RAB34 S100B STX3 ST3GAL2 SPATA33 SLC41A2 SNW1 SMIM14 TMEM250 TMUB1 STOM SOS2 SPAG9 SELL RHOH WNT7A UNC119B TEX30 ZNF703 RNPEPL1 TCP11L1 RAD51 TINF2 TXK TLR1 TRMT13 YJEFN3 SETD6 RASGRP2 TSC22D4 SMPD3 SOD1 SLC48A1 SLC50A1 SRPK2 RTCA SAMD9L SAR1B TMEM39A TES SETD7 TMEM38A SDC4 STAM SNRNP35 TP53 RBL1 TLE1 TMEM127 SEMA4C TLE3 SH3BP2 WDR33 STAT5B PSMB10 VIM UBE2E3 SAV1 SSR3 SEC23B REL SH2D3C SIGIRR SPRED2 SIRT7 ZNF541 RNF7 SSNA1 TLR7 TFAP4 TFPT VASP SOCS3 SNX2 RNGTT TRAF2 SMC2 STAP1 SMPD1 SMURF1 SLC35B1 UBC SLC30A1 SYNE2 THEMIS SLC25A10 TMEM214 SSBP2 TAF2 ROGDI SLC25A30 TNFAIP6 TRIB1 SHF SULF2 SPPL2B POU6F1 SOD2 SLC46A3 SLC25A53 RERE TSC2 UFSP2 RBM4B TKTL1 RRM1 SRP54 RPS11 SUGP1 SLC9B2 PLP2 SPATA6 YES1 TOP2B RRP12 SMOX SFXN1 RYR1 UBA1 SLC19A2 SLC10A7 SPICE1 SUB1 PSMB9 USP36 SAMHD1 STRIP1 RPL41 STIM2 RCE1 TNNC2 SLC25A37 TP53INP1 TFAP2E TMEM106C ST3GAL5 TPRG1 SRD5A1 SMS SETX SLC2A4RG RPAP3 UNKL RBM6 SEC11A SLC35D1 SNX33 SPRY1 SLC25A19 SYPL1 RFC2 SDHAF1 RPL5 SERPINB6 SELENON SORL1 RHOC
Column: BLOODA_ADV-2025-015894-mmc3.xlsx-Gene_Sets-Unnamed_139

Genes (605): VCPIP1 RTRAF TBC1D9 TCN2 SF3A1 TESC ZNF430 PRIM2 TEDC1 SAAL1 STRADB TFDP1 RAD23B SLC48A1 STK11 TMEM201 TMEM97 SMIM14 ZBTB33 STX6 SDCBP2 SPPL2B STARD9 TNFAIP3 VNN1 TMEM42 RPL6 UBALD2 RRAGA TIGIT SORBS3 RCSD1 SETD4 SERTAD1 RCAN1 SLC25A33 RP2 UAP1 SAMD9L SSRP1 SEMA4F SOCS3 PUS10 TXNL4A SIK1 STRBP SND1 STAT4 SMAP1 ZNF516 SUCLG2 SLC16A6 ST3GAL2 SNTB2 SLC38A2 ZNF862 SLC4A10 RPL14 STARD10 ZBED3 ZDHHC18 TMEM123 RFC5 RAP1A SRGAP3 SECTM1 SLC2A9 TRAF3IP3 TCF20 S100A11 TRIB1 RPAP1 RREB1 TECPR1 SH2B3 SRSF3 REEP3 SLC35B1 SOCS4 SUSD3 STAT3 SLC39A10 RSRC1 RPS6KA3 SAMD4A RHOU PLPP1 SHQ1 RBX1 S1PR5 TMEM184B TAF9B SFI1 SUCLA2 WNT7A SLC25A3 TET1 TM2D2 SLCO4A1 UTP14A SHCBP1 RNFT1 SCOC SNRPA1 SUB1 TSC22D1 TGFBR3 RIPOR2 SF3B1 SYTL2 UCP3 RNPEP RAB11FIP1 STX5 RGS1 XYLT1 SLA PTPRK SPATA13 WARS2 SAFB2 SOCS7 TARBP1 SRF SERPINB1 SH2D1A SAP30 SERAC1 STT3B RFWD3 ST3GAL5 SERPINB9 UPP1 PSME3 SNX6 PSMC2 SDCBP SNN SPG21 RPS26 ST6GALNAC6 SRGN TOP2A SLC39A6 VTI1A ZNF227 RUSC1 SELENOT SLC38A1 SELPLG SELENOH SAMM50 ST7 PSMD12 SLC8A1 SERINC1 SFR1 SMC4 TAX1BP3 SPCS2 SLC25A15 RBM23 TBC1D20 SCARB1 SPAG9 SLC39A14 PLP2 SERP1 ZNF558 SMARCD2 WBP4 TMLHE RTCB RPP30 TBXA2R SKA3 SLC35D4 SMCR8 VKORC1L1 SLC17A5 PPIB TAF4B SMARCC1 SLC27A2 SYPL1 SCAF4 RIF1 TPX2 SDF2 SMIM19 TES TADA2A SSU72 RPS27L SLC7A8 SCUBE3 TSPAN5 TOB2 STAU2 VASP SCARF2 RBBP4 VPS26C TPM2 USP34 RELB SGO1 ZC3H14 TRPM2 UBAC2 RPS4X SPI1 SLC25A19 PREP STARD5 STAT6 RPS2 SERINC5 PSMG1 SELENOP STXBP5 TIMM23 SVIL STX11 PTPN22 TNFRSF14 SIDT1 SSNA1 STX17 RIOK3 ST8SIA6 SOX4 YPEL3 SNX5 REEP5 SAMD4B TOR3A TOLLIP SBF2 TPD52L2 SF1 SMDT1 RNF19A STX1A SLC25A37 SLC46A1 SGMS1 TLE3 RECQL RRP9 SERPINE2 USP18 VAMP1 SOAT2 PSMD6 TBL2 ZRANB2 TMEM268 XRCC5 SUMO3 TRIM28 TMEM63A TMEM50B ZNF160 PSMD8 RWDD4 RNF216 SNAP23 ZNF706 SIMC1 STRADA TTC9C SELL PYCR1 SESN3 SULT1B1 QPRT TMEM41A RAP1GDS1 SMARCA4 RERE SLC38A9 PURA TMCC3 RPS13 RRP15 SETD1B TBC1D32 UNC50 TENM1 RFC2 POMP SERTAD2 RRAGC SPIN4 TMEM115 TIAM1 SQLE SPTAN1 STXBP3 TCTN1 PUS3 TIMMDC1 SYTL1 SLC39A1 TTF1 PLSCR1 TAMM41 PPP4C RETREG2 RCN2 TMEM134 RRAS2 SLC11A2 TESMIN RSRP1 RABL3 TBC1D2B TATDN3 PTPN2 ZFP64 SNX3 SLC9B2 STK39 STK38 RPS6KA4 SC5D ZKSCAN3 TRIM47 RPRD1B SORD WDR3 VMP1 RRM2 SMC5 WBP1L RCHY1 STX2 SNAPC1 ZNF678 SLC50A1 TMEM138 SLC30A6 TFAP4 SLC25A51 TXNIP TRPM7 SESN1 WDR33 RNF14 RNPS1 TBK1 TMEM272 RCCD1 SGK1 TCEAL4 RCE1 PHF5A VWA7 SPON2 SP2 STX3 SPPL2A RRS1 SELENOI RPS19BP1 SLC35B2 RTP4 SMC6 SP100 RBL1 SLC29A1 TMEM163 SWT1 RGS10 SIAE VEGFA RPL19 TMED3 RFC4 TLR5 SZRD1 SAYSD1 SARAF TBPL1 SIGMAR1 RCC1L RPS6KA5 SELENOK SGK3 SIRPA SLC25A23 SUN1 SNRPD1 SEC23B TMEM164 STX7 TAGLN2 PTBP1 PSMA2 TATDN2 ZFC3H1 ZSCAN18 SLC25A45 TREM1 SCYL3 SIPA1 SLC3A2 TCIRG1 RSU1 SNRNP25 THAP12 PPP3CC SEMA4C TRAK2 RNASEH2C UBE2I RBM22 ROPN1L S100A8 ST6GAL1 SPATA6 RPGR RAE1 SMYD3 RSL24D1 RPN1 TICAM1 PPP1R7 SKAP2 VPS26B S100A4 RAB39B SLC35F2 TRIM37 RORA STK16 TDRD7 PRRC1 RRM2B TCF7 UBA7 TBL1X RUVBL1 USP1 SRRT PRPF31 VCL SSH1 TPMT ST14 SUCO TROAP ZNF266 SMIM8 STAMBPL1 SSR3 STAB1 WIZ TNFSF8 TSPAN13 PSAT1 STMP1 USP53 VPS26A SLC9A7 SPATA24 WDR4 SLC19A1 SCPEP1 RNF121 TMED1 RALB TMEM141 SUMF2 RAN SMAD4 SPAG5 TNFRSF8 SUGP1 TBC1D4 TMEM176B SIPA1L2 TGFBRAP1 WASL TEX2 SKAP1 SLC44A2 SAMD1 TRAM2 ROGDI SH3BP2 SLC26A2 RECQL4 SYNE2 SH3GLB1 SUSD6 UBE2H TGIF2 WDR91 THUMPD1 RXRB THRAP3 WDR59 SLC25A40 UBL7 SEC11C RPL18 TBL1XR1 SOX30 SWAP70 TRIM66 SPPL3 TPT1 RNF24 SDF2L1 ZNF562 SRPK2 SPEF2 SGF29 ULK2 SPAG1 XPOT SLC25A44 TNF SATB1 SUPT4H1 SNX21 S100A6 SEC24B ZC3HAV1 IFT54 TNKS SGCB TBC1D9B RAD50 SNRPA RLN2 SORL1 SEMA4A RMDN3 SKP2 RNF168 SLC20A1 SIRT2 SLC2A1 SPEG RPL30 VPS8 SLC25A26 S1PR4 TRAF2 SUSD4 TUBB2A SOD2 TRIM7 SSBP4 TTC39C TMC4 SLC25A32 TOB1 SLC25A10 TGFBI SLC30A4 TTC39B SMYD2 SMAD3 SCCPDH ZNF571 ZBTB14 TRAF7 R3HDM1 TNFRSF9 USP42 TIMP2 SORBS1 TMEM156 SLC26A11 SMAD7 RPS6 SMURF1 STX8 SPATA2 RIPK1 XRCC2 TAPBPL SIPA1L3 TRIM36 SUGP2 SMC1A SERPINF1 TSHZ3 REPS1 TKTL1 WBP2NL SHOC2 ZBTB35 PSMB5 UBQLN4 UNKL SMCHD1 SPSB3 THBS1 ROMO1 SPART
Column: BLOODA_ADV-2025-015894-mmc3.xlsx-Gene_Sets-Unnamed_140

Genes (609): SPTAN1 SLC27A1 SORBS3 SOCS1 STIP1 SLC39A7 RAP1A WEE1 PUS7 SULT1A1 SATB1 UBA5 SMAP1 SLC40A1 SYNE2 S100PBP ZMYM2 SELL SFPQ SPSB3 TANC1 SHTN1 TAF13 SDCBP2 RRAGA TESK1 TIMD4 TMA7 TCEAL4 SGTA VDAC3 SPAG9 TMEM201 SNX18 SCCPDH SREK1 SERPINB6 TMEM209 RANGRF SECISBP2 ZNF628 UNC5CL SCAMP3 SDF2 PYGL ZNF23 RAD23B SLC4A7 FYRD1 RNASEH2A STX6 RPP30 TOX2 SCN8A TMX4 ZNF337 SLC9A5 RNASEH2B SP100 SDCBP RMI2 TRAF5 ZMIZ2 TARBP1 SEC11C TPX2 SMCR8 TAMM41 SNRPC SGSM2 SLC3A2 SCD SF3B1 SLC25A19 SRM TMEM267 RUNX3 VPS35 SNAP29 RPS18 SUSD6 TRIM13 PXMP4 RNF111 TNFSF9 RWDD1 UPK2 RSU1 RAP1B ST8SIA4 SPPL3 TMEM53 WDR74 SPEN RPN1 SLC30A6 SMIM5 RSF1 TLR5 UGCG SLC19A2 TOPBP1 SMAD7 TRAF7 SIRT1 SNRNP25 RP9 SLC29A1 SQOR RHD VSIR TBC1D10A TUBB TM9SF2 RETREG3 TMEM117 RGS10 VCL TECPR1 PLK4 WDR77 SEC23B S100A11 RABGGTA TTC39C TAF5L RHEBL1 SNRK SH2D1A SAMSN1 TMEM138 ST8SIA1 STMN1 RPAP1 STK16 TAGLN2 SH3BP2 SNTB2 RILPL2 TFEC SRP19 RIPK3 SSR2 SLC25A51 SORL1 ZNF775 SLC30A4 TMEM179B STT3B SEMA4C SERPINB9 RUVBL1 TNRC6C TOM1L2 ZNF669 RPL17 RPGR TCF12 SGK3 SHARPIN WDR11 SYNCRIP TXNIP SRA1 VMA12 TM7SF2 SIRT3 TRPV2 WBP11 WNT7A SARAF PSMA1 S1PR2 RELB SULF2 PMM1 STX1A SGCB REEP5 SLFN13 SF1 PXK TFPT SRGAP3 TP53BP1 RFLNB SND1 SSH2 SPATA13 PSMD2 SYF2 RRP1 TPRA1 YBX3 SP110 RNF167 WDR33 SSB STYX TP53I3 VCAN RNF113A SNX1 YES1 RNLS SH3PXD2A WDR97 SMC6 QPRT SFXN3 SELENOH TMEM229B SLC25A44 SDF2L1 SLC25A23 SLC25A6 SAMD8 YOD1 TIMP2 RERE SRSF10 TIRAP TOMM34 SPON2 S1PR1 TSPAN13 TCF20 WHAMM ZNF862 RECQL4 TNFRSF1B ZNF641 TCIRG1 TIGAR WDR91 SEMA4F RPS26 SLC7A5 TSC22D3 SLC10A3 TRAM2 SPTY2D1 TNIP1 SNAPC3 SLC38A6 RWDD3 UBE2C TBC1D4 TRAPPC13 SETD4 WDR27 USP4 TGDS SUSD3 RAB27A TSC22D4 TNFRSF9 TK2 SMIM19 SNRPF SMC5 TMEM219 PSMA4 SEC24C SOCS3 TP53RK RFC3 STAT5A RPS15A TSKS SH3KBP1 S1PR4 SRP14 TBC1D31 SLC7A6 STIL TESC SYCE2 SLC2A9 PSME2 PLRG1 VRK2 SLAMF1 RUFY3 XPNPEP2 SHMT1 RPS6KB1 TBC1D32 UBR5 RHOB SLC1A5 SNAP47 SMAGP SAP30 SPATA24 SPAG1 SCLY RNF170 TSPYL2 TGM1 SDHAF1 SNRPD1 SWT1 TTYH1 USF3 SOX4 SLC20A1 RCC1 TOB1 STAB1 SLC16A7 SLC7A1 TGIF2 UBL4A TMEM8B RANBP1 SELENOP TPRG1 PTPN13 RPS6KA5 RPGRIP1 SUV39H1 SQLE TRAFD1 TCP11L2 UTP11 SMPD1 RFC5 SAYSD1 ZSCAN12 SCFD2 SLAMF6 SELENOS TBC1D9B STK26 UBE2I RPL7L1 THBS3 ZNF232 TYROBP UHRF1 TPK1 SMARCA2 TNFAIP3 SLC38A2 SKI SLC35A5 TSC1 SUSD1 ST6GALNAC1 TACC3 ZNF432 VEZT SLC25A10 RPS11 SERP1 TPGS2 RNF114 TRIB1 STX7 RPL5 RDH11 XAF1 ZNF561 RPL3 SLC12A7 SNRPD3 SETD1B SNAI3 TKTL1 RIDA RPP14 SAMD9L TMEM86B SGK1 RBM42 SNX6 RPRD2 PPA2 RCOR3 RUBCN SHISA5 TEP1 SLC10A7 TMBIM1 TRIAP1 TAPBPL STK10 VNN1 SZT2 RBMXL1 TPRG1L RBM19 PRDX2 SUN2 SSBP4 VNN2 ZBED5 TBL1X SF3B3 STIM1 TNIK PRIM2 YIPF4 TFDP2 SERINC1 TMBIM4 SLC4A2 SLCO4A1 TNFRSF1A SCAMP2 STK38L SLC45A4 SLC7A7 TECR SLC4A5 SEC63 RBM28 WASHC3 SETD6 RPS19BP1 SUFU STEAP4 TSPYL5 SLAMF7 PPP2R5C SEC61B RFX5 SESN1 ZNF322 THNSL1 SMC2 TNKS2 SRSF5 SLC35G1 SLC29A3 ST3GAL2 THYN1 SMIM3 SHCBP1 SFSWAP STXBP1 TMEM45B SPOP TBC1D5 PRDM1 SERPINE2 TXNRD3 SERINC5 TSPYL4 STAT3 ZNFX1 TRUB2 SACM1L STAG3 STOML1 RXRA SELPLG RMDN1 RBM14 TDP2 SUPT5H SGPL1 ZNF41 SYPL1 SUSD4 S100A10 TIFA SEC14L1 STYK1 TRIO STAT2 REV1 TMCC2 TXNDC12 RAD51AP1 TCN2 TAF11 SSH1 SRF ST3GAL5 YPEL5 SCO1 TXN TFEB SKAP2 PSMD12 UTP23 RPS6 TRIM25 SNTB1 SIDT2 SNX20 SERPINB2 SLC25A1 SRSF6 SAT2 SMG5 RTP4 SREK1IP1 SERPINB1 SSX2IP ROPN1L RNF31 SPEF2 RACGAP1 RREB1 PLSCR1 TDRKH TNFSF14 SDHC UQCR11 SMC3 UBE2V2 RSL24D1 SHMT2 SLC9D1 TRIT1 RSPRY1 SUGP2 REPIN1 SMAP2 SLC5A6 RAD51 TAP1 RCBTB2 RAP2A SPRY1 SLC25A53 SRP68 SIK1 SLC31A1 SEPHS2 RNF149 STK17B SUMF1 SYT5 TFRC ZDHHC6 PRUNE1 TCF4 TMTC3 SLC46A3 RPA2 SERPING1 TOMM70 PSMD1 TMEM131L ST6GALNAC4 S100A4 SHISA2 SLC8B1 TRAF2 TPD52L2 SAMD9 ROCK1 SMDT1 TMEM91 SRD5A3 TSPAN3 SREBF2 TADA2A SLC25A11 SH2D2A VPS37B SURF1 SARNP SET SPTBN1 SIDT1 SEC62 SNAPC2 RPUSD3 SLC16A5 TNPO1 ZNF398 PSMA5 VTI1A SOX13 WNT3 SLC35F2 PSMG2 RHOF TRIB3 SRP9 TMF1 SPTSSA SYNM TMEM154 TLE4 PPP4R1 TBC1D1 VAT1 SLC43A3 SIPA1 SH3BP5 SKIL SURF4 TANK SCYL1 TMED9 SEC22A THBD TBCEL SASH3 SLC2A6 RBM22 TMEM38A PTMS
Column: BLOODA_ADV-2025-015894-mmc3.xlsx-Gene_Sets-Unnamed_141

Genes (598): SHISA5 TMEM128 RWDD4 SNRPF SNF8 VSIG10 TBC1D22B SGMS1 SOWAHC SLC7A1 SPRED2 SNX14 SMIM19 XAF1 PTRHD1 SPRY1 TCEA2 SUB1 STX18 SLU7 SS18 SLC25A14 SCARB2 SELENOH TSPAN2 SLC9B2 STRIP2 SOAT1 ZSCAN18 PRF1 SLC7A5 RNF19B XRCC1 SLC7A7 RTN3 SEC11C TESC TSPAN14 THOC2 SQSTM1 SASH3 SACM1L SLC19A1 SGSM3 SELENOW S1PR4 SLC25A3 TANGO2 RPL10 STK16 TBL2 STXBP4 SLAMF6 SPTSSA TMEM38B TAF15 STARD10 ZNF557 RECQL4 PSMD12 ZNF562 XAB2 SERINC5 TEF STIM2 TOP2A RGS14 RRP9 SUOX SAPCD2 RMDN1 SPN SYTL2 SPG7 VRK3 SAV1 TAF7 SREK1 SLC12A9 PTOV1 SLA SF3B1 SLCO4A1 RPS27L SRA1 TMED9 STAU1 SCAI SGSH TRAT1 SLC30A1 SMAD3 SLC18A2 TXNRD3 SELENOK SLC39A8 VAV3 SULT1B1 SDR39U1 SPATS2L TLE4 PPAT UPP1 ZNRF2 STX11 SUCLG2 SGPL1 SNRPB RPN2 THUMPD3 THEMIS TCEA3 PPIB RDH14 SEC62 RPAP1 RNF34 TEX2 SLC35B3 TRAF4 TNFSF8 UGCG PWP2 SNUPN SNX17 PSMD14 TMPRSS6 SNAP29 UGDH TNFAIP1 WDPCP SEC24C SLC2A9 SYPL1 SERPINB9 ST3GAL1 SDF2L1 SSR1 TRAF3IP3 TAGAP ZNF764 RPA3 TMEM87A TANK SULT2B1 TGM4 TMTC4 WDR74 TNFRSF8 SON TMEM208 SMAD1 TMEM59 YTHDC2 WDR7 STAT4 SIDT1 TRPV2 TMLHE UTY SRRD TNFAIP3 RPS9 SLC26A2 SURF2 RNF135 SLC25A24 VRK1 SPSB1 TMEM131L SLC10A1 SELENOI SHMT2 SNTB2 UXT SNX11 TCF3 RSU1 TECPR1 TAF1 TAX1BP1 RGS10 TRABD2A TM9SF1 TRIAP1 TTC21B RNPEP SKP2 SFT2D1 TMEM205 SCAF8 ZNF432 ZBP1 TSEN15 ZNF383 RBM39 TPD52 SINHCAF RBM10 TGFBI PSPH TNIP1 SYAP1 SLC25A33 SYNM TSC22D3 WBP4 PSMA2 TBP STAMBPL1 SMIM20 TAF1B RANGAP1 RHOC TTC33 TRADD TRIP13 SNX1 TSPYL4 TARBP1 SSH1 SMOX SBF2 TOR4A TLR7 TBC1D17 SMPD1 PSMB6 STK39 UBASH3B TBCK WNT2B SAP30 SLC25A20 WHR1 SYNJ2BP STXBP2 UNC5CL SAMHD1 TTL VAMP1 SETD7 SKIL SOCS5 SYNRG RCAN1 TMEM143 SSR2 RBM28 XPNPEP3 TAT TCTN3 SIPA1L1 ZNF141 SLC22A5 SUSD1 S100A13 RNF126 TGIF1 WWP1 RSL24D1 SNAP23 TACC1 POLA1 RNASEH2B SRR TCF7 TMEM231 TNIP2 SLC41A3 RUVBL2 STAT2 PMPCB UBAP1 RRS1 RHOT2 PSMA4 TBC1D20 SCLY YTHDF1 SLC35B1 UBE2W TDRD7 STAP1 TNFRSF11A SIPA1 ULK3 TBXAS1 SARNP SOCS4 PMVK SKA3 TRIB3 RIBC2 PRC1 SORL1 SMPD4 SLC39A14 RAB29 STK26 ZC2HC1A STAT3 SLC30A7 VAV1 SET TUG1 RFC1 SMIM14 ST3GAL5 SLIRP S100A10 SLC39A10 SOCS3 SUSD6 RGS18 ZBTB21 TMEM88 SAMD4B RPS16 SNRNP48 TEFM RRP15 TPCN1 TOE1 SCAMP1 TC2N RIC8B SAE1 RFTN1 SLC16A10 ZNF142 RPRD2 SLC35A1 RNASEH2A XPR1 RHOF SOD1 STX7 RHOQ TNFAIP6 SLAMF7 SLC36A4 SEMA4A TACC3 RCL1 STK40 TCN2 TMEM60 SEC61B SFMBT2 RACGAP1 ZC3H12B SLC44A1 RBM6 SAFB RYR3 SHCBP1 SRP68 TWF1 SH3GLB2 TRAIP SRP14 SERPINF1 TMEM176A RUBCNL TIMP2 WNT3 SUCO TMCO6 STARD3NL TOP1MT SRGAP3 SF3B6 RBPJ STK4 RPL6 SEC63 SLC38A2 TESK1 ZDHHC14 VPS26A ZNF830 TIMM13 TCTA SRRM2 SUGT1 SRRM1 STRBP SMARCD1 VNN2 TUBB TES STAT5A TRIM14 SGK1 TNFSF14 TBC1D5 THNSL1 SLC30A5 RASGRP1 UNC93B1 ZBTB20 SEC11A TOM1 STK38 SLCO3A1 STK10 RRM1 ZP3 RPGR SLTM SNX30 SPTBN1 SSU72 TNRC6C SLC25A53 TNFRSF14 TMEM220 SNX9 SERTAD2 SPOUT1 SCPEP1 USP48 ROM1 RDX WAS SERPINI1 ZDHHC2 SH2D2A SSH3 TAF5L SVIP RSPRY1 TGFBR1 TYW3 TRAPPC5 SLC35G1 YIPF5 RFC2 SEC23B RPS6KC1 RILPL1 RNASET2 RPS19 SPATA13 PTDSS2 RAD54B SCFD2 REEP4 SFT2D2 VEZF1 SPAG9 SOCS2 RUVBL1 TNIP3 TBK1 STAU2 RNASE2 RAB27A SLC25A11 SMARCD2 USP18 TMED7 SKAP2 SF3B2 SLC9A8 SLC35H1 SPCS1 TEX264 RPLP1 PYCARD VCAM1 SDCBP2 SCO2 TK1 SCCPDH ST6GAL1 TRPS1 SEC61G TBC1D32 SESN2 SIGMAR1 SERPINE2 WDR1 SLC37A3 RSL1D1 UBALD2 SAMD9L RTF1 TRAF6 TG SIRT2 SLC1A5 RCC2 SF1 ZNF329 RAD50 SLC25A32 TEC SIT1 TTC4 VCL SRP54 TARS2 RFC4 ST8SIA4 TRAPPC4 VMA12 PTTG1 SRPK1 TEX10 SUV39H2 SIPA1L2 TNFRSF13C YWHAG VAMP7 SLC25A22 THBD STX3 SESN1 RGS3 TIMELESS U2AF1 TPM3 PRELID1 TOX TDP2 SIVA1 RPP14 YRDC U2SURP TGFBR2 ZAP70 SUN2 UNC119 TAF5 TRIT1 TNKS2 TAF8 TRAPPC10 SURF4 TUBB6 SMURF2 TZMP1 ZNHIT2 TIMM10 TMEM223 SUSD3 RPP25L SKP1 PSMG1 ZNF10 SMC1A SEPHS2 USF2 TUBA1B RPA2 SELL UNC45A SYNE2 SLF1 TNPO1 RAD54L STK17B RNF144A TRIM13 SETX SP110 RNF4 THOC5 SMC4 S100A11 SH3BGRL TBC1D1 SRSF3 XRN1 RNPS1 ST3GAL4 SLC30A6 TFRC ZNF541 ST6GALNAC4 TIAL1 RPS6KA3 TMEM268 SPG21 SNX2 SPPL2B XPNPEP2 SP1 SIL1 TMEM140 ZNF414 TMEM138 SLC26A11 VPS11 SNAI3 STAT1
Column: BLOODA_ADV-2025-015894-mmc3.xlsx-Gene_Sets-Unnamed_142

Paper: PMC12305223 (part 22 of 27)
